Paper: PMC10353945 (part 1 of 2)
Source: Rummagene, which extracts columns of genes from supplementary tables. Genes are given as human symbols even where the study used another organism, and not in the table's order.

Column: 41591_2023_2408_MOESM3_ESM.xlsx-1a-gene_symbol; 41591_2023_2408_MOESM3_ESM.xlsx-1a-ENSG
Caption: First, we listed a set of **1**  Supplementary Tables 1–9
Genes (185): ACTB, ADNP, AHDC1, ANK2, ANKRD11, AP2S1, ARID1B, ASH1L, ASXL3, AUTS2, BAZ2B, BCL11A, BRAF, BRSK2, CACNA1A, CACNA1C, CACNA1E, CACNA2D3, CAPRIN1, CASZ1, CELF4, CHAMP1, CHD2, CHD3, CHD7, CHD8, CIC, CNOT3, CORO1A, CREBBP, CSDE1, CSNK2A1, CTCF, CTNNB1, CUL3, DEAF1, DIP2A, DLG4, DMPK, DNMT3A, DPYSL2, DSCAM, DYNC1H1, DYRK1A, EBF3, EHMT1, EIF3G, ELAVL3, EP300, FOXG1, FOXP1, FOXP2, GABRB2, GABRB3, GFAP, GIGYF1, GIGYF2, GNAI1, GRIA2, GRIN2B, HDLBP, HECTD4, HIVEP2, HNRNPU, HRAS, IRF2BPL, KANSL1, KATNAL2, KCNB1, KCNMA1, KCNQ3, KDM3B, KDM5B, KDM6B, KIAA0232, KMT2A, KMT2C, KMT2E, KMT5B, KRAS, LDB1, LRRC4C, LZTR1, MAGEL2, MAP1A, MAP2K1, MAP2K2, MBD5, MED13, MED13L, MEF2C, MEIS2, MKX, MYT1L, NAA15, NACC1, NBEA, NCKAP1, NCOA1, NF1, NIPBL, NLGN2, NR3C2, NR4A2, NRAS, NRXN1, NRXN2, NRXN3, NSD1, NUP155, PACS1, PAX5, PHF12, PHF2, PHF21A, PHF3, PHIP, POGZ, PPP1CB, PPP1R9B, PPP2R5D, PPP5C, PRR12, PSMD12, PTEN, PTK7, PTPN11, RAF1, RAI1, RERE, RFX3, RIMS1, RIT1, RORB, SATB1, SCN1A, SCN2A, SCN8A, SETBP1, SETD1A, SETD2, SETD5, SHANK2, SHANK3, SHOC2, SIN3A, SKI, SLC6A1, SMARCA2, SMARCA4, SMARCC2, SON, SOS1, SOS2, SOX5, SPAST, SRCAP, SRPRA, STXBP1, SYNGAP1, TANC2, TAOK1, TBL1XR1, TBR1, TCF20, TCF4, TCF7L2, TEK, TLK2, TM9SF4, TRAF7, TRIM23, TRIO, TRIP12, TSC1, TSC2, TSHZ3, UBE3A, VEZF1, WAC, WDFY3, ZBTB20, ZMYND8, ZNF292, ZNF462

Column: 41591_2023_2408_MOESM3_ESM.xlsx-1b-gene_symbol; 41591_2023_2408_MOESM3_ESM.xlsx-1b-ENSG
Caption: First, we listed a set of **1**  Supplementary Tables 1–9
Genes (2492): AAK1, ABCE1, ABHD17C, ABHD8, ABL1, ABLIM1, ABTB3, ACAN, ACAP2, ACHE, ACIN1, ACTA2, ACTL6A, ACTN1, ACTN2, ACTN4, ACTR1A, ACTR2, ACTR3, ACTR3B, ACVR1B, ACVR2A, ADAM10, ADAM17, ADAM23, ADAMTS10, ADAMTS2, ADAMTS6, ADCY1, ADCY2, ADCY5, ADCY9, ADD1, ADD2, ADGRB1, ADGRB2, ADGRL2, ADGRL3, ADRM1, AEBP2, AFDN, AFF1, AFF3, AFF4, AFTPH, AGAP1, AGAP2, AGAP3, AGFG1, AGO1, AGO2, AGO3, AGO4, AGPAT1, AGPAT3, AHCTF1, AHCYL1, AHCYL2, AHNAK, AHR, AHSA1, AJAP1, AKAP11, AKAP13, AKAP6, AKIRIN2, AKT1, AKT3, ALDH1A1, ALKBH5, ALYREF, AMBRA1, AMD1, AMIGO1, AMMECR1L, ANGPT1, ANK1, ANKFY1, ANKHD1, ANKHD1-EIF4EBP3, ANKIB1, ANKRD12, ANKRD13C, ANKRD17, ANKRD28, ANKRD34A, ANKRD50, ANKRD52, ANKS1A, ANKS1B, ANO8, ANP32A, ANP32B, AP1G1, AP2A1, AP2A2, AP2B1, AP2M1, AP3D1, APBB1, APC, API5, APPBP2, AQR, ARCN1, ARF4, ARF5, ARFGEF1, ARHGAP23, ARHGAP25, ARHGAP26, ARHGAP29, ARHGAP30, ARHGAP31, ARHGAP32, ARHGAP35, ARHGAP42, ARHGAP44, ARHGAP5, ARHGDIG, ARHGEF1, ARHGEF11, ARHGEF12, ARHGEF17, ARHGEF7, ARID1A, ARID2, ARID3A, ARID4A, ARID4B, ARID5A, ARID5B, ARIH1, ARIH2, ARK2C, ARL8A, ARMC8, ARNT, ARPC2, ARPC4, ARRB1, ARRDC3, ASAP1, ASAP2, ASB7, ASIC1, ASIC2, ASTN2, ASXL2, ATAD2, ATAD2B, ATAD5, ATF2, ATF7, ATG13, ATG16L1, ATG2A, ATG4B, ATG5, ATG9A, ATL1, ATN1, ATOH8, ATP13A3, ATP1A1, ATP1A3, ATP1B1, ATP2A2, ATP2B1, ATP2B2, ATP2C1, ATP6V0A1, ATP6V0B, ATP6V0D1, ATP6V1B2, ATP8A1, ATP9A, ATRNL1, ATXN1, ATXN1L, ATXN2, ATXN2L, ATXN7, ATXN7L1, ATXN7L3, AZIN1, B4GALT5, B4GALT6, BABAM1, BACH2, BAG6, BAHD1, BANP, BAP1, BAZ1A, BAZ1B, BAZ2A, BCAR1, BCL11B, BCL2L1, BCL3, BCL6, BCL9L, BCR, BECN1, BEGAIN, BEND3, BEND4, BHLHE40, BHLHE41, BICC1, BICD2, BICRAL, BIRC6, BMAL1, BMI1, BMP10, BMP2, BMP4, BMPR1A, BMPR2, BNC1, BNC2, BOD1L1, BPTF, BRD1, BRD10, BRD2, BRD3, BRD4, BRD7, BRINP1, BRINP2, BRPF1, BRPF3, BRSK1, BRWD1, BTAF1, BTBD18, BTG3, BZW1, C1orf226, C2CD2L, C3, C6orf136, C6orf62, CACNA1D, CACNA1G, CACNA1I, CACNG2, CACNG3, CACNG8, CACTIN, CACUL1, CACYBP, CADM3, CADM4, CADPS2, CALCRL, CALD1, CALM1, CALM2, CALM3, CAMK1D, CAMK2A, CAMK2G, CAMKV, CAMSAP1, CAMSAP2, CAMSAP3, CAMTA1, CAMTA2, CAND1, CAPN15, CAPZA1, CAPZA2, CAPZB, CARD11, CARM1, CASKIN1, CASKIN2, CBFA2T2, CBFB, CBLB, CBLL1, CBX1, CBX2, CBX4, CBX5, CBX6, CBX8, CCAR1, CCNC, CCND2, CCND3, CCNE1, CCNJ, CCNK, CCNL1, CCT2, CCT3, CCT4, CCT5, CCT6A, CCT7, CCT8, CD19, CD22, CD47, CD79B, CD81, CD86, CDC14B, CDC23, CDC27, CDC34, CDC37, CDC37L1, CDC40, CDC42BPA, CDC42BPB, CDC5L, CDC73, CDH2, CDH6, CDH8, CDK1, CDK12, CDK13, CDK17, CDK19, CDK5R1, CDYL, CECR2, CELF1, CELF2, CELF5, CELSR1, CELSR3, CENPB, CEP170, CEP170B, CEP350, CEPT1, CFH, CFLAR, CHAF1A, CHD1, CHD4, CHD5, CHD6, CHD9, CHERP, CHMP4B, CHMP6, CHORDC1, CHRM1, CHRM3, CHRM4, CLASP1, CLASP2, CLCF1, CLCN3, CLDN11, CLIP2, CLK2, CLOCK, CLPX, CLSTN1, CLSTN3, CLTA, CLTC, CLUH, CMIP, CMTR1, CNBP, CNIH2, CNNM2, CNOT1, CNOT10, CNOT2, CNOT4, CNOT6L, CNOT7, CNP, CNTFR, CNTNAP5, COG3, COL11A1, COL11A2, COL12A1, COL1A1, COL1A2, COL2A1, COL3A1, COL4A1, COL5A1, COL5A2, COL6A1, COLEC12, COP1, COPA, COPB1, COPB2, COPS2, COPS3, COPS4, COPS5, COPS6, COPZ1, CORO1C, CPEB1, CPEB3, CPEB4, CPSF6, CPSF7, CRACDL, CREB1, CREB3L1, CREBRF, CRK, CRMP1, CRTC2, CS, CSE1L, CSF1, CSK, CSMD1, CSMD3, CSNK1A1, CSNK1D, CSNK1E, CSNK1G1, CSNK1G2, CSNK1G3, CSNK2A2, CSNK2B, CSRNP2, CSTF1, CSTF3, CTBP1, CTDNEP1, CTDSP1, CTDSPL2, CTIF, CTLA4, CTNNA1, CTNND1, CTNND2, CTPS1, CTR9, CUL1, CUL2, CUL4A, CUL5, CUL9, CUX1, CUX2, CWC15, CXXC1, CYFIP1, CYFIP2, CYLD, CYP26B1, CYP46A1, CYTH1, DAAM1, DAAM2, DAB1, DAB2IP, DACH1, DAGLA, DAPK1, DAZAP1, DAZL, DBF4, DBN1, DCAF1, DCAF15, DCAF5, DCAF7, DCAF8, DCC, DCHS1, DCLK2, DCUN1D1, DCUN1D5, DDA1, DDB1, DDI2, DDX17, DDX21, DDX39B, DDX3Y, DDX4, DDX42, DDX46, DDX5, DDX6, DEDD, DEF6, DENND1A, DENND2B, DENND4A, DENND4B, DENND5B, DEPDC5, DERL2, DGCR8, DGKI, DHX15, DHX30, DHX36, DHX37, DHX9, DICER1, DIDO1, DIP2B, DIP2C, DLC1, DLG1, DLG2, DLG5, DLGAP1, DLGAP2, DLGAP3, DLGAP4, DLL1, DLL4, DLX1, DLX2, DLX6, DMRTA2, DMTF1, DMTN, DMXL1, DNAJA2, DNAJB14, DNAJC11, DNAJC13, DNAJC14, DNAJC2, DNAJC6, DNAJC7, DNM1, DNM2, DNMT1, DOCK1, DOCK2, DOCK4, DOCK9, DOP1A, DOT1L, DPF1, DPF2, DPP10, DPP8, DPP9, DPYSL3, DPYSL5, DR1, DRD1, DROSHA, DSCAML1, DSP, DST, DUSP6, DYNC1LI1, DYNC1LI2, DYRK1B, DYRK2, E2F1, E2F3, E2F5, E2F7, EBF1, EBF2, ECE1, ECPAS, EDNRA, EEA1, EED, EEF1A1, EEF1A2, EEF1G, EEF2, EFEMP1, EFNA5, EFNB2, EFTUD2, EGFR, EGLN1, EGR3, EHBP1, EHD1, EIF2S1, EIF2S2, EIF3A, EIF3B, EIF3D, EIF3I, EIF4A1, EIF4B, EIF4E, EIF4ENIF1, EIF4G1, EIF4G2, EIF4G3, EIF5, EIF5B, ELAVL1, ELAVL2, ELAVL4, ELF2, ELF3, ELFN1, ELFN2, ELL, ELL2, ELMO1, ELOA, ELOVL5, ELOVL6, EMSY, EMX2, EN1, ENAH, ENG, EP400, EPB41L1, EPB41L2, EPB41L4B, EPC1, EPC2, EPHA4, EPHA7, EPHB1, EPHB2, EPS15L1, EPS8, ERBB4, ERC2, ERF, ERG, ERN1, ERP44, ESCO1, ESPL1, ESR1, ESRP1, ETF1, ETNK1, ETS2, ETV1, ETV3, ETV5, ETV6, EVI5L, EVL, EWSR1, EXOC3, EXOC5, EXOC8, EXT1, EYA1, EYA3, EZH2, FADS2, FAF1, FAF2, FAM120A, FAM131B, FAM135A, FAM135B, FAM168A, FAM169A, FAM171A1, FAM171A2, FAM193A, FAM193B, FASN, FAT3, FAXC, FBL, FBLN5, FBN1, FBN2, FBRS, FBXL16, FBXL17, FBXL19, FBXL20, FBXL5, FBXO11, FBXO21, FBXO22, FBXO28, FBXO3, FBXO32, FBXO33, FBXO38, FBXO41, FBXO42, FBXO45, FBXO5, FBXW11, FBXW2, FBXW7, FCHO1, FCHO2, FERMT2, FGD5, FGF10, FGF14, FGF17, FGF9, FGFR1, FGFR2, FHIP1B, FIGN, FJX1, FKBP8, FLI1, FLNC, FLT1, FLT3, FLT3LG, FLT4, FMNL1, FMNL2, FN1, FNBP4, FNDC3B, FNIP1, FNIP2, FNTA, FOSB, FOSL2, FOXB1, FOXC1, FOXF1, FOXJ1, FOXJ2, FOXJ3, FOXN3, FOXO1, FOXO3, FOXP4, FRMD4B, FRMD5, FRS2, FRYL, FST, FUBP1, FURIN, FUS, FXR2, FYN, FZD4, FZD5, FZR1, G2E3, G3BP2, GAB2, GABBR1, GABBR2, GABPA, GABPB1, GABRA1, GABRA2, GABRA5, GABRB1, GABRD, GALNT13, GANAB, GAPVD1, GATA2, GATA6, GATAD2A, GATAD2B, GCH1, GCLM, GCM1, GDA, GDF11, GDF6, GFPT1, GGA1, GGNBP2, GGT7, GID4, GID8, GIT1, GIT2, GJC1, GLG1, GLI2, GLI3, GLS, GLYR1, GMDS, GMEB1, GMEB2, GMPS, GNA12, GNAL, GNAO1, GNAQ, GNAZ, GNB1, GNB2, GNL1, GPATCH8, GPM6A, GPRIN1, GPS1, GRAMD4, GRB10, GRB2, GREB1L, GRHL3, GRIA1, GRID1, GRID2, GRIK3, GRIK5, GRIN1, GRIN2A, GRIN2D, GRK2, GRM4, GRM5, GRM7, GSE1, GSK3A, GSK3B, GSPT1, GTF2A1, GTF2H1, GTF2I, GTF2IRD1, GTF3C2, GTPBP1, GTPBP4, HAPSTR1, HAS2, HCFC2, HCN1, HCN4, HDAC2, HDAC4, HDAC5, HDAC7, HDAC9, HDGFL3, HEATR1, HECTD1, HECTD2, HECW1, HECW2, HELLS, HERC4, HERPUD1, HERPUD2, HEXIM1, HGF, HHIP, HIC2, HIF1A, HIP1, HIPK1, HIPK2, HIVEP1, HIVEP3, HK1, HLF, HMBOX1, HMBS, HMGB2, HMGCR, HMGCS1, HMGXB3, HMX3, HNF1A, HNF1B, HNRNPA0, HNRNPA1, HNRNPA2B1, HNRNPA3, HNRNPC, HNRNPD, HNRNPF, HNRNPH1, HNRNPH3, HNRNPK, HNRNPLL, HNRNPM, HNRNPR, HNRNPUL1, HNRNPUL2, HOMER1, HOMER3, HOOK3, HORMAD1, HOXA11, HOXA13, HOXA3, HP1BP3, HPN, HS6ST1, HS6ST3, HSF2, HSF5, HSP90AB1, HSP90B1, HSPA12A, HSPA4, HSPA8, HSPA9, HSPD1, HSPE1-MOB4, HSPH1, HTT, HUNK, HYOU1, IFNGR2, IGF1R, IGF2BP1, IGF2BP3, IGF2R, IGFBP3, IGFBP5, IGSF9B, IKBKB, IKZF1, IKZF2, IKZF3, IL21R, IL6ST, IL7, ILDR2, ILF2, ILKAP, INCENP, INF2, ING3, INHBA, INHBB, INO80D, INPP5A, INPP5D, INTS10, INTS15, INTS2, INTS3, INTS6, IP6K1, IP6K2, IPMK, IPO13, IPO5, IPO7, IPO9, IQGAP1, IREB2, IRF1, IRF2BP1, IRF6, IRF8, IRS2, ISY1, ISY1-RAB43, ITGA5, ITGB1, ITGB8, ITPK1, ITPKB, ITPR1, ITSN1, IVNS1ABP, IWS1, JADE1, JADE2, JAG1, JAG2, JAK1, JAK2, JAKMIP1, JAKMIP2, JARID2, JMJD1C, JMJD6, JMY, JPH3, JPH4, KANSL3, KAT2B, KAT6A, KAT6B, KAT7, KBTBD2, KBTBD6, KCMF1, KCNA2, KCNB2, KCNC1, KCND3, KCNH2, KCNH3, KCNH4, KCNJ3, KCNJ4, KCNK12, KCNK3, KCNK9, KCNMB4, KCNN2, KCNN3, KCNQ2, KCNQ5, KCNV1, KCTD16, KDM1A, KDM2A, KDM3A, KDM4A, KDM4B, KDM5D, KDM7A, KDR, KHDRBS1, KHSRP, KIAA1549, KIF11, KIF13A, KIF1A, KIF1B, KIF1C, KIF26B, KIF2A, KIF3A, KIF3C, KIF5A, KIF5C, KIRREL1, KIRREL3, KIT, KLC2, KLF12, KLF4, KLF6, KLF7, KLHDC10, KLHDC3, KLHL10, KLHL2, KLHL29, KLHL3, KMT2B, KMT2D, KPNA1, KPNA3, KPNA4, KPNA6, KPNB1, KSR2, L3MBTL3, LAMA5, LAPTM5, LARP1, LARP4, LARP4B, LASP1, LATS1, LATS2, LCK, LCOR, LCORL, LCP2, LDB2, LEF1, LEMD3, LEPR, LGI1, LHFPL3, LHX2, LHX5, LHX6, LHX9, LIMCH1, LIMK1, LIN52, LIN54, LIN9, LMNA, LMNB2, LMTK2, LMTK3, LMX1A, LNPEP, LOX, LPCAT3, LPGAT1, LRCH1, LRFN1, LRFN3, LRFN4, LRP1, LRP12, LRP1B, LRP2, LRP5, LRP6, LRP8, LRRC1, LRRC25, LRRC4, LRRC41, LRRC7, LRRC8A, LRRC8B, LRRC8D, LRRN1, LRRTM3, LSAMP, LSM12, LSM14B, LTBP4, LUC7L3, LYN, LYPLA2, LZTS1, LZTS3, MACF1, MACO1, MAF1, MAFB, MAGI1, MAGI2, MAK16, MALT1, MAML1, MAML2, MAML3, MAN1A2, MAP1B, MAP2, MAP2K4, MAP2K6, MAP2K7, MAP3K1, MAP3K12, MAP3K13, MAP3K2, MAP3K3, MAP3K4, MAP3K5, MAP3K7, MAP3K8, MAP4, MAP4K1, MAP4K4, MAP4K5, MAP7D1, MAPK1, MAPK8IP1, MAPK8IP2, MAPK8IP3, MAPKAP1, MAPKAPK2, MAPRE1, MARCHF6, MARF1, MARK2, MARK4, MAST1, MAST3, MAT2A, MATR3, MAU2, MAZ, MBD1, MBD3, MBD6, MBTD1, MCL1, MCM6, MCMBP, MDGA1, MDGA2, MDM2, MDM4, MDN1, MECOM, MED1, MED12L, MED15, MEF2A, MEF2D, MEIOC, MEIS1, MEMO1, MEN1, MEOX2, MEPCE, MET, MEX3A, MEX3D, MFN2, MGA, MGAT1, MGAT5, MICAL3, MIDEAS, MIER3, MINK1, MITF, MKLN1, MKRN1, MLLT10, MLLT3, MLLT6, MLXIP, MMP16, MN1, MNT, MOB1A, MOB4, MON2, MORC2, MORC3, MORF4L1, MOV10, MPPED2, MPRIP, MRAS, MRC1, MRC2, MRGBP, MRTFA, MRTFB, MRTO4, MSANTD2, MSH2, MSI2, MSL1, MTA1, MTCL2, MTF1, MTF2, MTMR12, MTMR3, MTMR4, MTOR, MTPAP, MTSS1, MTUS2, MUC5B, MYBL1, MYC, MYCBP2, MYH10, MYH14, MYH9, MYO16, MYO18A, MYO9A, MYO9B, MYRF, MYT1, NAA25, NAA30, NAA35, NABP2, NAF1, NALF1, NAMPT, NAP1L1, NASP, NAV1, NAV2, NAV3, NBEAL2, NCAM1, NCBP1, NCBP3, NCDN, NCKAP1L, NCOA2, NCOA3, NCOA5, NCOA6, NCOR1, NCOR2, NCSTN, NDC1, NDEL1, NDFIP1, NEDD4L, NEGR1, NELL2, NEO1, NEUROD2, NF2, NFAT5, NFATC2, NFATC3, NFE2L1, NFIA, NFIB, NFIX, NFKB1, NFKB2, NFKBIA, NFKBIZ, NIPA2, NISCH, NKD1, NKTR, NKX2-3, NKX2-5, NLK, NMT1, NNT, NODAL, NOL4, NOL4L, NOL6, NOP2, NOS1, NOTCH1, NOTCH2, NOTCH3, NOVA1, NOVA2, NPAS1, NPAS2, NPAS3, NPAS4, NPEPPS, NPLOC4, NPM1, NPTN, NR1H3, NR2C2, NR2E1, NR2F1, NR2F2, NR3C1, NR4A3, NR5A1, NR6A1, NRBP1, NRF1, NRG1, NRG2, NRIP1, NRP1, NSD2, NSD3, NTF3, NTN4, NTNG1, NTRK2, NTRK3, NUCKS1, NUCLEOLIN, NUDT21, NUFIP2, NUMA1, NUMBL, NUP153, NUP205, NUP85, NUP98, NUS1, NUTF2, NXF1, NXN, NXPH2, NYAP1, ODF1, OLFM1, OMG, ONECUT2, OPA1, OSBP, OSBPL6, OSBPL9, OTUB1, OTUD4, OTUD7A, OTX2, P4HA1, P4HB, PA2G4, PABPC1, PABPC4, PACS2, PACSIN1, PAFAH1B1, PAFAH1B2, PAIP1, PAK2, PAK5, PAN2, PAN3, PANK4, PAPOLA, PAPOLG, PARD3, PARD6B, PARP6, PATL1, PATZ1, PAX6, PAX8, PAXBP1, PAXIP1, PBRM1, PBX1, PBX2, PCBP1, PCBP2, PCDH1, PCDHAC2, PCDHGC4, PCF11, PCGF1, PCGF3, PCGF5, PCIF1, PCNA, PCNX1, PCNX3, PCSK2, PDCD10, PDE10A, PDE4A, PDE4D, PDE8B, PDGFC, PDGFRA, PDGFRB, PDIA3, PDLIM4, PDPK1, PDS5A, PDS5B, PDZD2, PDZD8, PDZRN3, PELP1, PER2, PFDN6, PGD, PHACTR3, PHAF1, PHC3, PHF1, PHF13, PHF19, PHF20, PHF20L1, PHF21B, PHF23, PHOX2B, PI4KB, PIAS1, PIAS2, PIAS3, PIAS4, PICALM, PIK3AP1, PIK3C2B, PIK3CA, PIK3CB, PIK3CD, PIK3R1, PIM3, PIP4K2B, PITPNA, PITPNB, PITPNC1, PITPNM2, PITPNM3, PITX2, PKD1, PKN2, PKNOX1, PKNOX2, PLAG1, PLAGL1, PLAGL2, PLCG2, PLCH1, PLCL2, PLEKHA5, PLK1, PLRG1, PLXNA1, PLXNA4, PLXNB2, PLXNC1, PLXND1, PMEPA1, PMP22, PNISR, PNRC1, PODXL2, POLD3, POLR1A, POLR1B, POLR2A, POLR2B, POU2F1, POU2F2, POU3F2, POU4F3, POU5F1, PPARD, PPARGC1A, PPAT, PPFIA2, PPFIA3, PPIG, PPIL3, PPM1A, PPM1E, PPM1G, PPME1, PPP1CA, PPP1CC, PPP1R10, PPP1R12A, PPP1R13B, PPP1R16B, PPP1R37, PPP1R7, PPP1R8, PPP2CA, PPP2R1A, PPP2R2A, PPP2R2B, PPP2R2D, PPP2R5B, PPP2R5C, PPP2R5E, PPP3CA, PPP3CB, PPP4R1, PPP4R2, PPP4R3A, PPP6R1, PPP6R3, PPTC7, PRCC, PRDM1, PRDM11, PRDM16, PRDM2, PREX1, PRICKLE1, PRICKLE2, PRKACA, PRKAG2, PRKAR1A, PRKCB, PRKCD, PRKCE, PRKCG, PRKD2, PRKG1, PRLR, PRMT1, PRMT5, PRMT8, PROX1, PRP4K, PRPF19, PRPF3, PRPF31, PRPF39, PRPF4, PRPF40B, PRPF8, PRR14L, PRRC2A, PRRC2C, PSD, PSEN1, PSIP1, PSMA1, PSMA2, PSMA3, PSMA5, PSMA6, PSMA7, PSMB2, PSMB3, PSMB5, PSMC1, PSMC2, PSMC3, PSMC5, PSMC6, PSMD1, PSMD11, PSMD13, PSMD14, PSMD2, PSMD3, PSMD4, PSMD6, PSME3, PSME4, PSPC1, PTBP1, PTBP2, PTCH1, PTGER4, PTGES3, PTGS2, PTK2, PTK2B, PTP4A2, PTPA, PTPN12, PTPN2, PTPN4, PTPN6, PTPRA, PTPRB, PTPRC, PTPRD, PTPRK, PTPRM, PTPRS, PTPRU, PTPRZ1, PUF60, PUM1, PUM2, PURA, PURG, PWWP2A, PYGO1, PYGO2, QRICH1, QSER1, R3HDM1, R3HDM2, RAB10, RAB11A, RAB11FIP2, RAB11FIP3, RAB11FIP4, RAB14, RAB2A, RAB30, RAB35, RAB3A, RAB5C, RAB6A, RAB6B, RAB7A, RAB8A, RABEP1, RABGAP1, RAC2, RACK1, RAD21, RAD23B, RAD54L2, RAE1, RAI14, RALA, RALGAPB, RALGPS1, RAN, RANBP10, RANBP2, RANBP3, RANBP9, RAP1B, RAP1GAP, RAP1GAP2, RAPGEF1, RAPGEF2, RAPGEF4, RAPGEF5, RAPGEF6, RAPH1, RARA, RARB, RARG, RASA1, RASAL2, RASGEF1A, RASGEF1B, RASGRF1, RASGRP1, RASIP1, RASSF8, RAVER1, RB1, RB1CC1, RBBP4, RBBP5, RBBP6, RBFOX1, RBFOX2, RBFOX3, RBL2, RBM14, RBM14-RBM4, RBM15, RBM15B, RBM17, RBM20, RBM22, RBM25, RBM26, RBM27, RBM33, RBM39, RBM4, RBM47, RBM5, RBM6, RBPJ, RBPMS, RBX1, RC3H1, RC3H2, RCC1, RCC2, RCOR1, RCOR3, RDH10, RDX, REEP1, REL, RELA, RELB, RELCH, RELL1, REPS1, REST, RET, REV1, REV3L, REXO1, RFC1, RFX1, RFX2, RFX4, RFX7, RGS19, RGS7BP, RHEB, RIC8B, RICTOR, RIF1, RLF, RND3, RNF111, RNF126, RNF144A, RNF145, RNF17, RNF19B, RNF2, RNF214, RNF220, RNF31, RNF38, RNF40, RNF41, RNF8, RNPS1, ROBO2, ROCK1, ROCK2, ROR1, RORC, RPL11, RPL13, RPL15, RPL17, RPL18, RPL18A, RPL19, RPL23A, RPL26, RPL27A, RPL3, RPL4, RPL5, RPL6, RPL7, RPL7A, RPL8, RPL9, RPRD2, RPS10, RPS10-NUDT3, RPS11, RPS14, RPS18, RPS19, RPS27A, RPS3, RPS3A, RPS5, RPS6, RPS6KA4, RPS6KA5, RPS6KB1, RPS7, RPS8, RPSA, RPTOR, RRAGC, RRAS2, RREB1, RRM1, RSF1, RSRC2, RTF1, RTN1, RTN4R, RTN4RL1, RUNX1T1, RUNX2, RUSC1, RUVBL1, RUVBL2, RWDD1, RXRA, RYK, RYR2, RYR3, S100PBP, SAE1, SAFB, SAFB2, SALL1, SALL4, SAMD4A, SAMD4B, SAMTOR, SAP130, SARNP, SART1, SART3, SATB2, SBF1, SBNO1, SCAF1, SCAF11, SCAF4, SCAF8, SCAI, SCAMP1, SCD, SCFD1, SCN3A, SCN5A, SCRIB, SCRT2, SCUBE1, SCUBE3, SEC24B, SEC24C, SEC61A1, SEC62, SEL1L, SEMA3A, SEMA3F, SEMA4C, SEMA4D, SEMA6A, SEMA6D, SENP1, SENP2, SENP5, SENP6, SEPHS1, SEPTIN7, SEPTIN9, SERBP1, SERPINC1, SERPING1, SESTD1, SET, SETD1B, SETDB1, SETX, SF1, SF3A1, SF3A3, SF3B1, SF3B2, SF3B3, SF3B4, SFMBT1, SFMBT2, SFPQ, SFRP1, SFSWAP, SGIP1, SGTA, SH2B1, SH3GLB1, SH3PXD2A, SHANK1, SHB, SHE, SHH, SIK1, SIK2, SIK3, SIM1, SIN3B, SIPA1L1, SIPA1L2, SIPA1L3, SIX2, SIX3, SKIDA1, SKIL, SKP2, SLC12A2, SLC17A7, SLC1A3, SLC20A2, SLC25A28, SLC29A1, SLC2A1, SLC30A1, SLC30A10, SLC32A1, SLC35F1, SLC38A1, SLC38A2, SLC39A10, SLC40A1, SLC41A2, SLC4A1, SLC4A2, SLC4A7, SLC4A8, SLC5A3, SLC6A6, SLC7A1, SLC8A1, SLC8A2, SLC9A3, SLIT1, SLIT2, SLIT3, SLITRK1, SLITRK3, SLMAP, SLTM, SMAD1, SMAD2, SMAD4, SMAD5, SMAP1, SMARCA5, SMARCAD1, SMARCB1, SMARCC1, SMARCD1, SMARCE1, SMC2, SMC3, SMCHD1, SMG1, SMG6, SMG7, SMU1, SNAP23, SNAP25, SNAP91, SND1, SNED1, SNPH, SNRK, SNRNP200, SNRNP70, SNRPA1, SNRPE, SNW1, SNX1, SNX18, SNX2, SOCS6, SOCS7, SORCS1, SORT1, SOX10, SOX13, SOX30, SOX4, SOX6, SOX9, SP1, SP3, SP4, SP8, SP9, SPAG9, SPATA2, SPATS2, SPCS2, SPDEF, SPECC1L, SPEN, SPHKAP, SPI1, SPIB, SPIN1, SPINDOC, SPOP, SPPL3, SPRED1, SPRY2, SPTAN1, SPTB, SPTBN1, SPTY2D1, SQLE, SRC, SRCIN1, SREK1, SRF, SRGAP1, SRGAP2, SRGAP3, SRP54, SRPK2, SRRM1, SRRM2, SRSF1, SRSF11, SRSF3, SRSF6, SRSF7, SS18L1, SSBP2, SSBP3, SSH2, SSRP1, ST18, ST3GAL2, STAG1, STAT1, STAT3, STAT4, STAT5A, STAT6, STAU1, STAU2, STIM2, STIP1, STK11, STK38L, STK39, STK40, STMN2, STRAP, STRBP, STRN4, STX12, STX1B, STXBP5L, SUCO, SUFU, SUGP1, SUGP2, SULT4A1, SUPT16H, SUPT5H, SUPT6H, SUV39H2, SUZ12, SVEP1, SVOP, SWT1, SYCP1, SYCP2, SYK, SYMPK, SYNCRIP, SYNPO, SYT11, SYT7, SYVN1, TAB2, TAF12, TAF1L, TAF3, TAF4, TAF5, TAF5L, TAOK2, TAOK3, TARDBP, TASOR, TBC1D10B, TBCEL, TBX18, TBX2, TBX20, TBX21, TBX3, TBX5, TCERG1, TCFL5, TCOF1, TCP1, TDRD1, TDRD5, TEAD1, TEAD3, TENM2, TENM3, TENM4, TENT4A, TENT4B, TERF1, TERF2, TESK1, TET3, TEX10, TFAP2A, TFAP2B, TFAP2C, TFAP2D, TFAP4, TFDP1, TFDP2, TGFB2, TGFB3, THBS1, THBS2, THOC1, THRAP3, THRB, THSD7A, TIAL1, TIAM1, TIPARP, TIPRL, TJP1, TLE3, TLE4, TLK1, TLN1, TLN2, TM9SF2, TM9SF3, TMEM108, TMEM131, TMEM132B, TMEM178B, TMEM185B, TMEM201, TMEM204, TMEM259, TMEM39A, TMEM63B, TNFAIP3, TNFRSF1A, TNFSF13B, TNPO1, TNPO2, TNRC18, TNRC6A, TNRC6B, TNRC6C, TNS3, TOB1, TOMM40, TOMM70, TOP1, TOP2A, TOP2B, TOPAZ1, TOPBP1, TOPORS, TOX, TOX3, TOX4, TP53BP1, TP63, TPP2, TPR, TPX2, TRA2B, TRAF2, TRAF3, TRAF4, TRAF6, TRAM1, TRAM2, TRAPPC8, TRIB2, TRIM11, TRIM2, TRIM24, TRIM27, TRIM28, TRIM3, TRIM33, TRIM39, TRIM41, TRIM46, TRIM67, TRIM71, TRIM8, TRIM9, TRPS1, TRRAP, TSC22D1, TSC22D2, TSC22D4, TSHZ1, TSHZ2, TSKS, TSPAN14, TSPAN5, TTBK1, TTBK2, TTC17, TTC7B, TTYH1, TTYH3, TUBA1A, TUBA1B, TUBB, TUBB2A, TUBB2B, TUBB3, TULP4, TUT4, TUT7, TWF2, TXLNA, U2AF1, U2AF2, U2SURP, UBA2, UBAP1, UBAP2L, UBE2D2, UBE2E2, UBE2F, UBE2H, UBE2I, UBE2K, UBE2O, UBE2Q1, UBE2R2, UBE2Z, UBE3C, UBE4B, UBFD1, UBN1, UBN2, UBP1, UBQLN4, UBR2, UBR3, UBR5, UBTF, UBXN7, UFD1, UGCG, UHRF2, ULK1, UNC13A, UNC5D, UNC79, UNC80, UNK, UPF1, UPF2, USF2, USF3, USP1, USP10, USP12, USP14, USP15, USP19, USP24, USP25, USP3, USP32, USP33, USP34, USP37, USP42, USP47, USP48, USP49, USP5, USP7, USP8, UTP15, UTY, UVRAG, VASP, VAV1, VCAN, VCP, VCPIP1, VDAC1, VDAC3, VMP1, VPS26B, VPS37D, VPS4A, VPS54, VRTN, VWC2, WAPL, WASF1, WASF2, WBP11, WDFY4, WDR1, WDR18, WDR20, WDR26, WDR33, WDR43, WDR48, WDR5, WDR7, WDTC1, WEE1, WIPF1, WIZ, WNK1, WNK2, WNT3A, WNT5A, WNT9A, WSB2, WT1, WTAP, WWP1, WWTR1, XAB2, XKR4, XKR6, XKR7, XPO1, XPO4, XPO5, XPO6, XPO7, XPR1, XRCC5, XRCC6, XRN1, YAP1, YBX1, YBX2, YEATS2, YIPF5, YLPM1, YPEL2, YTHDC1, YTHDC2, YTHDF2, YTHDF3, YWHAB, YWHAE, YWHAG, YWHAZ, YY1, ZBTB1, ZBTB10, ZBTB12, ZBTB17, ZBTB18, ZBTB2, ZBTB21, ZBTB34, ZBTB35, ZBTB37, ZBTB38, ZBTB4, ZBTB43, ZBTB44, ZBTB47, ZBTB7A, ZC3H11A, ZC3H12C, ZC3H13, ZC3H15, ZC3H18, ZC3H4, ZC3H7A, ZC3H7B, ZCCHC14, ZCCHC2, ZCCHC24, ZDHHC17, ZDHHC5, ZEB1, ZEB2, ZER1, ZFAND3, ZFC3H1, ZFHX2, ZFHX3, ZFHX4, ZFP36L2, ZFP91, ZFPM2, ZFR, ZFYVE9, ZIC1, ZIC2, ZKSCAN1, ZMAT2, ZMIZ1, ZMIZ2, ZMYM2, ZMYM4, ZMYND11, ZMYND19, ZNF146, ZNF148, ZNF217, ZNF219, ZNF236, ZNF24, ZNF281, ZNF296, ZNF318, ZNF319, ZNF326, ZNF331, ZNF362, ZNF367, ZNF384, ZNF423, ZNF445, ZNF483, ZNF496, ZNF503, ZNF512, ZNF512B, ZNF516, ZNF521, ZNF532, ZNF536, ZNF541, ZNF608, ZNF609, ZNF618, ZNF628, ZNF629, ZNF638, ZNF644, ZNF654, ZNF687, ZNF704, ZNF710, ZNF770, ZNF777, ZNF800, ZNF827, ZNF865, ZNFX1, ZNRF1, ZNRF3, ZRANB1, ZRANB2, ZSWIM6, ZSWIM8, ZYG11B, ZZEF1, ZZZ3
